Paper: PMC10546413
Source: Rummagene, which extracts columns of genes from supplementary tables. Genes are given as human symbols even where the study used another organism, and not in the table's order.

Column: fimmu-14-1199482.nxml--Gene
Caption: are well known positive and negative regulators of B, T, and NK cells activation. **Table 3**  Immune-related genes, which are up- or down-regulated in PBMC by at least five viral infectionsUp-regulated genesCD38CXCL10LY6ESEC14L1SECTM1SIGLEC1Down-regulated genesCCR7CD83CD96CXCR5FCMRGPR183IL13RA1IL1BIL7RLST1LTBMALT1S1PR1TESPA1TNFRSF25TREM1TSC22D3
Genes (23): MALT1, TESPA1, CCR7, IL13RA1, LST1, LY6E, SEC14L1, TREM1, TNFRSF25, IL1B, CD83, IL7R, S1PR1, CD38, SECTM1, LTB, SIGLEC1, GPR183, CD96, CXCR5, FCMR, CXCL10, TSC22D3

Column: Table_6.xlsx-Table_S6-Gene_symbol
Caption: factors and MRs obtained by Genome Enhancer pipeline are presented in Tables S5 , **S6**  Master regulators are potentially responsible for observed gene expression changes in particular viral infection-related groups  Click here for additional data file
Genes (1602): ATAD2, HIPK1, JUNB, PPM1D, TRIM28, SKAP1, TYK2, NRG1, SKI, GATA3, PLA2G4A, MAPK12, LY96, MLST8, PCNA, LYN, MUC4, RNF125, E2F4, LATS1, CCL20, TTK, PRMT1, TRAF7, GRP, RARA, IL7R, FANCI, ART1, GATM, PXN, TGFB3, PARD3, ANAPC2, ILK, EDA2R, TP53, BTC, PI4KB, CASP8, CUL9, FCMR, MAGED1, ICAM1, IL17F, MS4A2, TRIP6, WBP2, DUSP18, EGF, FCAR, TRIM36, LIN9, UBASH3B, GTSE1, PTP4A3, PPP5C, GRK3, UBE2E3, ID1, IQGAP1, PRKCZ, PIK3R3, SOCS3, GPER1, ARNT, CUL2, UBA7, NBL1, TGFBR3, TNFRSF9, CBL, RTKN, BMP2, CAB39, NAE1, PPIA, GRB14, RAP1GDS1, RPL7A, A2M, FADD, RASA1, RANBP2, MMP2, ACVR2B, CCNB1, PTPN2, CTSD, CD24, JAG1, CAPN2, PIK3C3, STRADB, TPX2, CCAR2, RBCK1, SYK, HSPE1, HMGN1, SP1, UBE2N, TFF1, IKBKB, POR, MAP2K6, CDC25C, RNF4, GRM1, SIAH2, SPARC, USP11, ATXN3, TNIK, CD99, SPRED2, STK38L, SPRR2A, PSEN1, ACVRL1, MARCHF8, CDC25B, TRIM32, LCMT1, MAPK1, TRIM21, PAK1, RHOG, MADD, DNAJB1, TH, NEDD4, DUSP4, RALBP1, BMI1, POT1, NSMCE2, S1PR1, GMFB, WNT1, EFS, MYB, CSF2RB, PLK2, FER, GNAI2, MAK, CD81, USP15, ATM, IFIH1, LHCGR, LOX, MDM2, BLNK, MUC16, FBXO25, TGFB1I1, NUMA1, NCK2, NEDD9, MLH1, MAD2L1, PIP5K1C, CSNK1A1, ATR, CDKN1C, ATG7, CDCA3, RHOB, TNFRSF10A, USP9X, CDC14A, GNAS, TRIM33, GNAQ, OSM, PRKD2, PIK3R2, ROCK2, PDLIM2, IL17A, HCK, UBR4, PPP1CA, ITGAM, TOB1, CASP3, MAP3K20, SAV1, SNX27, CAMK4, PIAS3, GADD45A, UBE2V1, KLF6, CLK1, PGF, WWP1, CRKL, LTA, PRF1, UBE2S, TRIM27, EIF2AK2, PLEC, TLR9, KRAS, VEGFB, FOXM1, RNF139, SETD7, ACP1, RNF111, INSR, MBD3, TOLLIP, DUOX1, RASD1, IGF1, MOS, USP44, PIAS1, DOK2, MAX, SMURF2, CENPA, GZMB, CSF2RA, IL5RA, ZC3HC1, PTPRJ, MST1R, SHARPIN, PRL, SSTR5, XRCC6, DUSP7, NRG4, S100P, HP, POMC, SPOP, NFE2, ADRB2, SH2B1, ANGPT1, USP14, NCSTN, TRIB1, PADI2, MYBL2, MAP3K7, IFNA6, CDCA7L, AHSG, IGF2R, CEBPD, MAP2K1, LPAR2, HLTF, NFKBIA, AHR, KEAP1, PTPRS, TRIM39, PLAT, SMAD4, DHCR24, APOE, TBL1XR1, UBA3, CD226, ADAM9, PTTG1, MAP2K7, CXCR2, MYOD1, MAP3K10, CASP9, TAOK1, ARHGAP32, PDGFB, TNFRSF25, TXN2, DUSP3, ADRA2A, PRKRA, PRKD3, GNB4, CXCL12, TSPYL2, CCL7, MME, IL17RD, CHFR, GRIN1, AVEN, RPS6KB1, RAE1, IRF4, PECAM1, ETS2, GDNF, PAWR, ZG16B, SLK, NAMPT, PLCG2, ITGA9, GNA12, LTF, CISH, USP13, GGPS1, TERF2, TNFRSF1A, RNF8, MMP16, PPARG, PPARA, MXD1, CD4, UBE2J2, VAV2, SMYD2, ENO1, AMER1, PLSCR1, RICTOR, ADAM15, THBD, CDC14B, CSF2, KRIT1, NCS1, GLIPR1, NDRG1, RBBP8, UBE2V2, CEACAM1, MEMO1, AIMP2, KLF10, AKAP13, PLK3, NCK1, RPS6KA3, PTN, UBE2D4, FCGR1A, EPOR, NTRK2, HGS, SH2D2A, PRKCH, DYNLRB1, USP29, CYTIP, RPS6KA5, CDKN1A, PTPN1, RANGAP1, HNRNPK, TICAM2, PDGFRB, MAPK14, IL1R1, OPRK1, UBE2J1, UBE2T, VDR, MARK3, IL18, GMNN, SENP3, CSNK1G2, SMURF1, PAK2, RAPGEF2, TGFBR2, UBE2G1, PELP1, IL4, MUC1, NCOR1, GC, MMP14, MAF1, SMPD4, CCR2, PTPRF, STUB1, AIP, MTMR4, ULBP3, TOPORS, CD44, RECK, ITGB4, SPRY2, SLC7A11, SKP1, PPM1L, IL1A, CCNA2, PRKAB2, ELANE, KAT2A, CTDSP2, CD28, NDUFA13, STAU1, IFNW1, PCSK6, TPST1, NTRK1, BMX, BCAR3, THRA, CD8A, RNF115, PGR, BMPR1A, HTT, HRAS, EP300, NLRC4, PPP2CB, ESPL1, SNCG, MAP2K4, RAC3, IGFBP3, RAB5A, PTPN4, DAB2IP, LCK, THBS1, RPL30, GRAP, RRP1B, MAPK8IP1, E2F1, AKT2, UBE2R2, OTUB1, EGR1, HSP90AA1, MECOM, MAP4K2, BIRC6, PTPN9, MAP3K5, ROMO1, GNB1, UBE2L3, CBLB, IL6ST, FGFBP1, MC1R, MYBBP1A, MAP4K3, ITK, MAP4K4, RNF126, PTAFR, CTNND1, AMFR, RELA, S100A1, HECTD1, CSNK1D, PML, GATA1, CDH1, FCGR2A, BTG2, IKBKG, SMAD1, USP19, SVIL, PIN1, MYOF, DYRK1A, PSENEN, SEPTIN5, GSK3A, NFKBIZ, TNFSF12, SAE1, MSH2, S1PR2, DET1, PIK3CD, VWF, P2RY2, PPM1G, MELK, GLRX, IL6, UBE2W, TP63, IRF7, FOXN1, CAT, CCND1, FMR1, PBK, UBE2B, RACGAP1, S100B, PCBP2, E2F8, SEPTIN4, FBXO9, COPS5, KDELR1, IL1RAP, CREBBP, SENP6, PTK6, IL2RA, KMT2E, ECT2, LGALS1, IRS4, ABI1, VAV1, KLB, DNA2, UCHL1, PPP2CA, FBXW7, USP33, ITCH, MYCN, LTK, JAK3, ECSIT, OGT, CSNK2A2, CAMK2B, ADORA2B, PTEN, RAP1GAP, KITLG, EZH2, SELP, STOML2, NOSIP, CDC27, PIM1, PAEP, ILKAP, MAP4K1, SLA, CDT1, UBE2L6, PRKN, BPI, ADORA3, DNMT1, UBE2K, RAN, PDAP1, SPP1, LPAR1, SDC1, MCPH1, IGF1R, APH1A, ARHGEF2, BUB1B, ASB2, CALM1, PPM1E, CASP6, BAP1, IGF2, HBEGF, PDPK1, FOXO3, TNFRSF11B, WDR77, CXCR3, SRF, PZP, MS4A3, MAD2L1BP, PCBD2, TUBG1, RHAG, GP9, SERPINF1, GRK5, EPAS1, USP1, E4F1, INPP5D, PKMYT1, RNF11, SH3KBP1, FANCL, DAXX, DUSP14, NFATC2, PLK1, HNF1A, LNX1, IDE, ENG, ITGA2B, GHR, AKAP5, FN1, PEBP1, CIITA, EPHB2, CDC25A, ADAM10, CCR5, AFDN, CXCL10, RAC1, RHOC, CXCL16, UBE2D3, DDB1, BDNF, BUB1, S1PR3, TXNRD2, TAB3, ADORA1, TRIB3, BCL2, SOCS6, LAMA5, CDCA8, EVI5, AKT3, PHLDA1, NME1, SLC4A1, TIAM1, NEDD4L, NEK11, ADRM1, HMMR, RPS6KA2, IFNA5, TAL1, REST, TFPI, UBE2M, FRS2, CHI3L1, FEN1, ARHGAP5, RAD51C, TARDBP, IRS2, FLT4, DVL1, TXK, RAP1A, ITGB2, GNAI1, VIM, BIRC3, NPHP1, NTF4, RNF19A, TSC2, ID2, IRAK4, POU5F1, BAX, AGTR1, UBE2Q2, MMP7, KLK6, DEFA3, SLA2, KIFC1, GAS6, MAP3K4, FAM20C, CEACAM6, FLCN, PARVA, PTPN7, DUSP8, RPS6, RHOA, SUV39H1, PRKACA, PRPF19, AXL, FES, PTK2, TRIM41, ADIPOQ, IFNAR2, SIT1, ARHGDIA, E2F7, IL10, ITGA1, TEX10, CUL3, CD40LG, CREM, NOG, ITGB5, PAXIP1, BRAF, CHRM3, PKN2, SCRIB, GNA14, ARHGEF6, IL2RB, CCNE1, IL1B, CDKN3, ME2, STRAP, HDAC2, PPP3CC, NEK2, ITGB1, YWHAB, KDR, PGGT1B, FRS3, BST2, PIK3CB, NBN, UHRF2, CAMKK1, GRM2, BAIAP2, CYCS, TGFA, CCL5, SPRY1, MGAT3, HDAC9, MAP3K12, CD27, TSC22D3, AURKB, EDNRB, CTSG, BARD1, IGFBP2, NCOA1, CNKSR1, BCL2L1, CLK4, DUSP9, CDC34, AIMP1, USP4, STK4, NEDD8, RPS27L, UBE2D2, SMAD3, SAA1, SLAMF1, ACVR1, CD72, FAS, RNF31, COP1, NR2C1, USP28, ITGB1BP1, HDAC4, ING1, AZU1, MIF, UBC, NEK7, DUSP2, RHEB, P2RY1, BIRC5, ITGAV, ZC3H12D, VHL, TP53BP2, ESR1, YWHAZ, RPTOR, S100A12, AIFM1, NAA30, VTN, HES1, TRAF1, PTPN13, SH3BP2, PIAS4, PTPN11, PLCG1, PRMT5, NCR3, RAPSN, PTGS2, PHLPP2, MAPK6, CLEC1B, NRGN, ADAM17, PRKAA1, SGK1, VEGFC, BMP7, ARAF, CASP7, CTDSP1, CSNK2B, NRAS, RPL27A, LAP3, SOX9, DCC, ITGB3BP, ZNRF1, PSMB2, TLR4, CXCL8, GRB2, IGF2BP1, TRIM8, PPM1F, CDKN2B, TNS2, TNFRSF10B, RNF216, AMOTL2, SOS1, ARHGEF9, KLHL22, FNIP1, RIPK1, TAB2, TNFSF11, IKBKE, PKD2, FZR1, SMAD2, UBE2I, IFNG, OXTR, CHUK, TEC, GRK2, CHEK1, ICAM2, XRCC5, PTGES, TNFSF14, GRK4, MITF, CSNK1G1, TNFSF10, CTNNB1, HDAC6, MAPK7, ME1, OLR1, APP, HDAC5, STK10, PTGER1, CCND3, DVL2, PTPN6, ASPM, PLD2, FOSB, CCNT1, STXBP1, FNIP2, CD22, ITGB3, PIK3R1, YWHAE, TAOK2, CD9, WT1, GIPC1, CDK9, CYBB, PELI2, RXRA, MOK, PRKAB1, RNF14, FLNA, PSME3, SOCS1, SOCS2, PHB1, ACVR1B, AR, NFKB2, TBK1, CAMP, SMAD7, RUBCN, MMP9, CD1D, NCOA3, ISG15, SIN3A, BIRC7, TRAF2, ING4, MAP2K5, AJUBA, RIN1, CXCL11, YES1, MASTL, RB1, POLR2B, TCP1, NFYA, CCL3, PTGES3, CEBPB, PPM1B, INSRR, GAB1, RASSF1, STAT5A, PTPRT, FGFR3, FBXO5, LEPR, UBR5, TPO, KAT5, HSPG2, SDC2, LAG3, F2R, IL2RG, CSK, GP1BA, PIM3, PPP2R5C, ARHGEF5, SOD1, FLT3LG, EZR, FOXP3, PLCB1, USP7, PRKCB, CUL1, BCL2L11, IL15RA, ZNRF2, PRKCE, IL1RN, CLSPN, P2RX7, GNAI3, EGLN3, CTDNEP1, IL4R, HMGA1, SRC, PPP2R5B, TBXA2R, CD19, RASGRF2, IL7, SHC1, ERBB2, PTPRK, PTPRR, PPP1R9B, CDKN2A, MID2, NGFR, CASP1, SNCA, MAPKAPK2, L1CAM, SIM2, CCNF, AKAP1, STAT5B, CASP2, SOCS5, CXCL1, MKNK2, PTGS1, ZFYVE9, NFATC4, UBA1, CCM2, NHERF2, HSPD1, SFN, APBB1IP, SIRPA, RNF41, GSK3B, F2, GNA13, PTPN3, BRAP, PAK3, DOK1, USP2, CDC23, CDK7, YWHAQ, CD300A, CCNE2, FOXO1, GSN, MAPKAPK5, DAPK3, SENP1, UVRAG, TTC1, RCHY1, RPL11, CDK2, CHEK2, FGFR1, AMHR2, YBX1, SIRT2, MYD88, PTPRU, UBE2H, DUSP16, EIF3E, PF4, NTRK3, KAT2B, SPHK1, USP10, E2F2, UBE2A, CD40, GPR35, HDAC1, PRKACG, TK1, IL15, PKM, PRPF4, IFNA8, YWHAH, BRCA1, PTPRE, BACE1, NEK1, TGM2, CTDSPL, LCP2, BEX3, PRKAA2, MGAT5, DOCK9, EIF4E, GNG2, JUN, RNF6, PPID, HDAC3, ANAPC4, FBXO11, UBE2D1, HSPA1A, CUEDC2, PELI1, TAB1, TAX1BP1, PTPRH, MAP2K3, MCF2, CDC42, AGT, TRIM24, TIRAP, PRKDC, PPP1CC, MAPK4, PTPRA, PTPN14, CNR1, PASK, L3MBTL1, DUSP10, NF2, TRIP12, EDN1, FGFR4, PPP4C, YY1, CHD4, OTUD7B, EPHB1, PLXNB1, MERTK, DCUN1D1, PITPNA, PDE10A, PTGER3, FGF2, WEE1, LTBP1, TNFRSF13C, MAPK3, TNFRSF14, ANPEP, ARHGAP10, FAM120A, PPP3CB, PIAS2, TLN1, CCR3, FBXW11, THPO, VRK1, TLR3, MAPK13, FGF4, TNFRSF17, MARCHF5, EGFR, MTOR, FPR1, HIF1A, DLG4, TGFBR1, UBE2G2, XAF1, NOS3, BAK1, PPP3CA, IL13, IGFBP7, NFATC1, FXN, NMI, TXN, SENP5, CREB1, IK, UBA2, CSNK2A1, NAB2, TNFAIP3, AEBP1, F3, MARCHF1, CUL4A, IL16, KLF11, FYN, PIK3CA, CARD9, VPS28, PTPRB, CCT6A, RNF168, STAT2, PRKCA, TLR2, F2RL1, ARHGEF7, WWP2, MTA2, TFF3, ITGA2, ATF4, VCAM1, RPN2, HSPA14, AGAP2, PLK4, HELB, CSF3, TLR5, CD86, MAP3K11, NCOA2, CDKN1B, CSF1R, PDGFA, LIMK1, PTPRO, NOD2, NR3C1, CDK8, RAPGEF1, DUSP1, SENP2, STMN1, PTPN23, RBBP4, PAQR3, DUSP23, ARRB1, LBP, JAK1, ERBB4, EPHA4, XPC, PDGFRA, HSPA8, GNA11, KDM1A, ICMT, FOS, SCO2, HIPK2, MPO, TNFRSF1B, GP6, CARD11, TICAM1, NEK6, SQSTM1, CBX4, PIP5K1B, CDKN2C, TOPBP1, IL27, CD14, NUAK2, ELOC, PAH, MAD2L2, CDKN2D, RC3H2, ITGB6, GABPB1, CDC6, LMTK2, ABL1, CEBPA, RIPK2, RELB, CD5, IFNAR1, CDK6, PKN1, DUSP22, AMBRA1, CCND2, FCER2, SLC5A3, CAV1, STK11, ARHGAP35, TAOK3, STRADA, P2RY6, WDR18, YWHAG, ITGAX, TMPRSS11D, PPP1CB, TUBG2, ITGA7, TRIO, USP12, IFNA4, PAK4, AURKA, PICK1, HHEX, CRK, LAMTOR5, SENP8, CDC37, IRAK1, MIIP, LRR1, LAT, FLT3, UBE2E1, SUPT16H, ACVR2A, MAPK9, RBL2, ARHGDIB, CTSB, LEP, ITGA5, CXCR1, PTPRC, CCNA1, GP1BB, BLK, ARHGEF1, MAPK11, MIB1, BNIP2, ARRB2, KSR2, FLT1, UHRF1, PRKCG, PTPRD, WDR36, IGFBP4, WWTR1, EIF5A, IFT57, CDK4, HSPB1, CFLAR, PDCD1LG2, RNF149, FLOT1, NTMT1, ABL2, ROCK1, CEACAM3, AREG, RNF20, ELOB, PTK2B, RAD23A, MICB, PRKCD, KLF5, MAP3K2, ACP3, SORBS1, CXCR4, HTRA2, PELI3, CD80, TRAF3IP2, CALM2, BTRC, SIAH1, APAF1, FCGR2B, DGKD, TRA2B, IGFBP5, USP22, SKP2, SRXN1, PPM1A, TRAF4, THY1, TRAF6, UBE2O, MYC, DDX54, TRAF3, RAP1B, RPS6KA1, IRS1, MET, BIRC2, INHBA, HSF1, MPL, NTSR1, LIF, CTBP1, IER3, PPP6C, LRRK2, HDAC7, TRIM25, RNF123, CASP5, CALM3, UBE2E2, PINK1, MAP2K2, S100A10, CASP10, TRIM22, SART1, NCF1, PIM2, HUWE1, SIRT6, DRD2, IRF8, RGS3, LATS2, YAP1, AKT1, ALPL, TSHR, MUL1, CARM1, BAG1, RNF5, EFNA1, CDC20, CCL2, ZEB1, PARP1, THRB, PPM1M, CDK5, RAD9A, ZAP70, CAMK2A, MAPKAP1, FRAT1, CAPNS1, FOSL1, SNAI1, PSEN2, LTBR, CUX1, KSR1, PRLR, LAMA3, CDK5R1, MID1, FASLG, MAPK10, LRP1, OPRL1, AP2M1, CABLES1, PI4K2A, NSD2, DUSP6, POSTN, GRAP2, GYPB, PRKD1, MAP3K1, FURIN, PDGFC, PHLPP1, SIRT1, RET, XIAP, TNK2, MAPK8, PTP4A2, BSG, UBE2C, CAMKK2, MAP3K8, FAF1, NF1, STK3, NUAK1, FBXW5, MAP3K14, THBS2, TNFRSF11A, LAS1L, MCF2L, PTPN12, IL3RA, C5AR1, TIMP3, EHMT2, CMA1, SRGAP3, FGD1, ZBTB35, PGAM5, LRRFIP2, BMPR2, CYLD, SPI1, OTUD5, STAT3, IL9R, HERC5, MDK, MDM4, CAPN1, ARHGAP8, FOXO6, APEX1, PDK1, SHCBP1, FGF9, HGF, C1QA, TRADD, PRMT8, PTPN22, GCGR, RANBP9, SSRP1, PLEKHO1, CKS1B, CD47, NMB, CSNK1E, PRKG1, PTMA, AGTRAP, ZNF282, GRK6, CCNB2, BTK, GNRH1, H2AX, HSF2, COPS2, UBE3A, RAC2, RRM2, SUMO1, ZNF580, CCR1, RUNX3, PIP5K1A, SERPINB5, IL17RA, FKBP1A, ERBB3, SMAD6, EGLN1, FGF6, USP8, KIT, JAK2, GRB10, DAB2, RASGRP1, RBL1, PRKCQ, PRTN3, CDK1, DGKZ, PPP2R2A, RBX1, MAP3K3, PSMC5, EDAR, CTSH, OSMR, PIK3CG, PDE4D, RUNX2, EIF4EBP1, NUP98, IAPP, LGALS3, RAF1, PSMB1, DUSP5, PSMF1, PRKCI, USP25, ARHGAP26, CTLA4, MAPKAPK3, GABPA, HIP1, KDM4C, VEGFA, TIGIT, AMOTL1, CELA2A, EPM2A, NOD1, EPO, SHB, SMARCA4, RAD18, MAGI1, TNF, PTPN21, FCER1G, ANAPC11, IRAK2, COMMD1, ARHGDIG, GAB2, CSF1, STK38, TNFSF13B, VIP, STAT1, S100A11, ATF3

Column: Table_3.xlsx-Table_S3-Gene_Symbol
Caption: (ISGs) from review of John Schoggins and Charles Rice (66) as a control (see **Table S3**)  The list of 50 interferon-stimulated genes  Click here for additional data file
Genes (50): TRIM5, TREX1, P2RY6, MOV10, SLC15A3, HPSE, APOBEC3G, CD74, IFITM2, MS4A4A, IFI6, GBP1, ISG20, BST2, IFIT1, GBP2, MX2, PML, ZC3HAV1, DDX60, SSBP3, SUN2, RSAD2, DDIT4, SLC25A28, IFIT5, NT5C3A, MX1, ADAR, OAS2, OAS1, IFIH1, IFIT2, OAS3, RIGI, TRIM25, MAP3K14, IFITM3, RTP4, EIF2AK2, CGAS, NAMPT, IFI44L, ISG15, OASL, IFIT3, IFITM1, JADE2, IRF7, IRF1

Column: Table_5.xlsx-Table_S5-Gene_symbol
Caption: lists of transcription factors and MRs obtained by Genome Enhancer pipeline are presented in **Tables S5**  Transcription factors are potentially responsible for observed gene expression changes in particular viral infection-related groups  Click here for additional data file
Genes (204): ATF4, SMARCC2, GATA2, E2F1, IRF2, NFATC1, TCF3, FOXI1, TCF7L2, TBP, CEBPA, FOSL2, IRF1, TBX21, NFE2, CEBPB, BACH2, MYCN, SPDEF, E2F4, ZBTB7C, LCORL, CTCF, TCF4, KLF8, MAFF, TFAP2A, KLF5, MAFB, YY1, SOX2, SMAD3, MSX1, CDX2, TBX2, SMAD5, E2F3, SREBF1, HNF4A, MAX, MEF2A, NFIA, DBP, NFYA, MAZ, TP53, RARA, HMGA1, SMAD7, MAFG, HNF1A, CUX1, GATA1, PPARA, TFAP2C, POU2F3, JUND, LEF1, SPI1, PAX6, HSF1, MYBL1, NR2F1, RORA, ERF, GCM1, FOS, SRF, PAX5, CLOCK, CEBPE, HOXB2, POU2AF1, TBX3, SNAI2, POU5F1B, ESRRA, E2F2, NFIB, TRIM28, NFYC, FOXM1, ETS2, EP300, POU4F1, SP1, BACH1, EGR3, PAX2, REST, MAF, TFAP4, POU5F1, BPTF, MYB, NFE2L1, GATA6, THRB, GTF3C2, PGR, SOX9, POU4F2, POU3F2, NFIC, HOXA10, HMGA2, POU2F1, SMAD9, TFCP2, MECP2, MYOD1, NFKB1, IRF8, EN2, FOXG1, EOMES, JUN, IRF5, NEUROD1, CREB1, MITF, RUNX1, TFDP1, SMAD2, ZNF462, GSC, NR5A1, HOXA9, NFE2L2, ZBTB48, IRF3, RXRA, NFATC2, NFE2L3, DRGX, POU1F1, ATF2, MYF5, TEAD4, BCL11A, ZBTB16, E2F7, AR, SMAD1, SALL2, NFKB2, RELB, GTF2I, NFATC3, HOXD12, IRF7, CEBPD, STAT4, NR1H4, ZBTB7B, RAD21, SREBF2, BMAL1, SMAD6, POU2F2, XBP1, BCL6, ELK1, IRF9, STAT5B, JUNB, NR3C1, VDR, SOX6, YBX1, FOXP3, EGR1, ERG, SIN3A, FLI1, ETV4, POU3F3, FOSL1, NANOG, RELA, FOXO1, FOXO3, RFX3, MAFK, NFATC4, RUNX3, MYOG, CTNNB1, ZEB1, NFYB, HSF2, GATA3, FOSB, DLX2, IRF4, IRF6, TAL1, ZNF282, TFAP2B, SMAD4, NR5A2, OTX2, HOXB13, PDX1
